Paper: PMC9025893
Gene lists read by software from the paper's tables and supplementary files (Rummagene). Names were converted to human gene symbols, whatever the organism studied; row order is not kept.

Column: viruses-14-00776.nxml--Code
Caption: and infection study were previously described in detail [18]. Relevant parameters are summarized in **Table 1**  Animals used in the studyR1R2R3R4C1C2C3C4
Genes (5): C2 C3 C4A CD1A CD1D
